Source: Rummagene, which extracts columns of genes from supplementary tables. Genes are given as human symbols even where the study used another organism, and not in the table's order.

Genes (664): DLGAP3, SVIL, SLC7A11, ZHX1, ARHGAP12, TRIL, TTLL2, TAFA2, DECR2, AIFM2, SPMIP5, CBR1, H2BC5, CCDC6, KLF3, IL17RB, MIDEAS, FGFR2, ITGA4, RAB36, ABLIM1, MALRD1, ST8SIA6, TUBB3, HRK, GPR158, ANKRD53, AKAP13, SSBP2, CBLN1, NDNF, MAP3K8, KPNA5, MYOF, SCRN1, ASAH2B, ZFP36L1, CHD9, PIK3AP1, FRMD4A, ASCC1, KIAA1217, CSNK1E, DNAL4, SOX6, GALNT9, AKR1E2, HMGXB3, KLF16, SKIDA1, KLF5, KCNE4, DNM1, SULF1, SPHKAP, DDN, PDZD8, CACUL1, MERTK, S100A10, SEPHS1, NOL3, RIC8B, CERKL, MSI2, WNT3, IFI16, CPNE8, PCDH15, CYP11A1, FAM234B, CTXN2, SUN2, KLC4, GRIN1, PCSK5, ATXN1, GNG7, P3H4, RAI1, BNIP3L, DUSP4, SLC23A2, PLEKHA7, CDC14B, MELTF, APBA2, NPC2, LMO3, FOCAD, HEBP2, LPP, RARG, N4BP2L1, DPYSL5, HACE1, CELF2, HMCES, NR4A1, USP2, TMEM243, ACTA2, NDE1, SHROOM1, SQSTM1, ARID5B, SPON1, PTEN, ZIC5, AOPEP, GATA3, EIF2B5, NRG2, INPP5A, ACAP1, EBF4, ADRA1A, ZC3HAV1, ACOT2, EHBP1L1, MDGA2, TRAF5, HSPA2, GNAO1, NODAL, CDH18, SLC22A2, TRAM2, PIP4K2A, GLI2, RUNX1, TRPS1, RAB11FIP4, CARD10, RPP38, CORIN, DOCK1, CTNNA3, PIK3CA, HPCAL1, SNAI2, FOXP1, RBMS3, CUBN, RTN4RL2, DNMT3A, BAIAP2, RAB34, UPF2, PITPNC1, ATE1, UNC5B, CBLN3, KMT5B, PRKCH, NBEA, FRA10AC1, BFSP1, RFLNA, DOCK3, MMP17, ALPL, SGK1, TSPAN8, RFX2, KCNJ8, LCOR, ZYX, TBC1D16, PLXDC2, FBH1, WHRN, ARMC3, ELP3, SGCD, CSMD1, PTCH1, EBAG9, ODAD2, NIBAN1, PRKCA, MSX1, HSD11B2, CCDC3, NTNG2, SPRN, PLXNC1, ANK3, SHISA9, SLC12A1, KIF5B, KAT2B, HS3ST1, C12orf42, LRRTM3, STARD13, ARHGAP22, RXRA, TEAD1, BTRC, PAX6, EPOP, SERPINB6, CPLX1, NLN, MEGF10, SCARA3, KCNAB3, WNT5B, IGSF21, B3GNT7, MMP14, RASGRP2, FAM107B, PKM, KAZALD1, SHTN1, PICK1, ATL2, MYRIP, APP, NTRK2, ZNF438, NPLOC4, ZEB1, RFX4, TNRC6B, SPRING1, CIMIP4, FAM171A1, MARVELD1, GRID1, LHX2, NES, SNX24, NALF1, PLCXD3, COL4A2, SHH, SORBS3, GRIN2C, GRAP2, TSC22D2, SOWAHA, NFATC4, XPNPEP1, FAS, NFKB1, FAM86B2, CDH23, ACTC1, SLC35G2, ADARB2, DAPK1, MPP7, ACTG1, TPPP3, ZFPM1, GALNT13, GRM7, MTPAP, GPR137B, ALOX5, ARIH1, SORBS1, DLGAP1, CORO7, ZCCHC24, PLD4, CDC123, TMEM132B, SGMS1, DISC1, SLIT1, NFIX, GABRB2, MRPL2, PDXDC1, USP54, CDH13, COXFA4L2, DNAH8, NCAM1, EFNA3, CAMK1D, LMNA, TUBA4B, SPATA6L, ALPK1, AUTS2, RALGAPA2, FRAT1, ST6GALNAC6, TGFBR3L, MAML2, ZDHHC14, CCSER2, TMOD1, LTBP3, FAM86B1, AGGF1, DSCAM, XXYLT1, CAMKK2, NACC2, CUX2, EPAS1, TAF3, RBPMS2, GAS2L1, UCP2, ZNF608, PLAAT3, CADM2, CACNB2, PALD1, DOC2B, ZMYND11, CCND3, ECE2, ZNRF3, NR2F6, BCL2, MEIS1, MGST2, PTPRM, PCNX2, TMEM50B, ZNF20, TSPAN15, MKX, SMARCD3, ENOX1, PPM1M, AFAP1, MMP15, EYS, CFLAR, AJUBA, EPS15, PTER, TIPIN, PRKCQ, GABRR2, BMAL1, AS3MT, SLC39A12, NPAS3, EZR, ZBTB38, ZNF217, TBC1D12, MMS19, PRKG1, GRIN2A, RBFOX2, FSIP1, FKBP5, ADRA1B, TMED7-TICAM2, ITGA8, SHLD2, SNCB, MRAP2, RAMP1, CARD16, ITPKB, HIVEP1, CDHR2, SIDT1, KIF19, JARID2, LDLRAD4, DLGAP2, DIP2C, DPP10, TP53INP2, FBXL4, KCNK4, NCOA6, ABI1, IER2, MAPK8, KHNYN, PDE2A, FKBP10, CAVIN1, RGS20, PBX1, MCF2L2, ZHX2, KCNS3, CD300LG, PFKP, YDJC, KBTBD11, GFPT2, PDE10A, FBXO32, STK24, ZBTB20, SLC25A45, EBF1, HNRNPF, CSMD3, PRPF39, SFRP2, POU2AF3, JCAD, CCDC184, LZTS2, EEF1AKMT1, LOXL1, HMX1, SLITRK5, HSF4, HDAC4, FBXL16, TMEM106A, MAML3, CHRNB1, UBXN4, SH3BP4, CCDC122, TUBA4A, ECI1, GOLGA7B, PANX2, KCNMA1, NME4, POLR1D, ELOVL3, KLF7, RBFOX3, GDI2, GHR, TGIF1, ACBD4, FRYL, RALGPS1, NBR1, EPHB1, DNMBP, TSHZ1, FHL5, RCN1, BTAF1, TMTC2, SESTD1, MVB12B, KCNIP3, MRPL48, HOOK2, IFNGR2, HPSE2, RSU1, ZFHX3, FRZB, NT5C2, IL17RD, ASB13, CLCF1, HEXB, RHOQ, SFMBT2, LAYN, PCDH9, VTI1B, NSUN6, CLYBL, PHYHIPL, RABGAP1L, GSG1, SH3RF3, ARHGAP21, CMIP, WBP1L, SLC16A9, AKAP1, MCU, ANKRD30A, TRDMT1, EXTL3, EFNB2, TCF7L2, BMP7, MGAT4C, SORL1, KLF9, MRLN, MYO16, DSCAML1, JMJD1C, FAM13C, GLUD1, PIEZO1, LLGL2, NR2E1, CARMIL1, PDLIM2, IL17D, PGAP6, DLG2, NTN1, ATP2B2, RUBCNL, LIPT2, ACAA2, RBP1, LYRM9, NEBL, EPC1, ADD3, SETD4, MYO3A, PXDN, IGFBP7, FARP1, LGR5, KNDC1, TGFB2, ADCY8, MPPED2, MEGF11, ARHGEF17, SLC35F2, GPR19, GRIN2B, LRMDA, KATNAL1, LRCH1, GALR1, FBXW8, RPH3AL, JAG1, PRPF18, TACC2, NEUROD1, SCRT1, TLE4, TMEM63C, KLF12, OPTN, NRXN3, PARVA, RAPGEFL1, HSPA12A, VCL, LHX3, GPRC5B, PRKD3, CORO7-PAM16, TMEFF2, CTBP2, SATB2, TTLL5, OPCML, ZIC2, ZDHHC2, PPIL6, ZNF664, DNER, LRIG1, FEZ1, PRTG, CBS, CNGA3, NIBAN2, SPEG, CACNA1C, ANKRD34A, TJP2, ARAP1, GRIK2, AGAP1, WWTR1, NTAN1, SIM2, YBX3, BDH1, CXCL12, PFKFB3, ZMIZ1, ASTN2, FGF12, SNORC, CIMIP2C, PARD3, SIX1, DPYSL2, ANK1, CASP1, SP5, ZNF521, CATSPERZ, SMG6, NRP2, ZMAT4, LHPP, RNLS, PHACTR1, YPEL4, VASN, HTRA1, MAP2, SPATS1, KAT6B, SYBU, MACROD1, GDNF, MAST4, PTPRE, SLC39A11, CACNB4, DCTD, TENT5A, WAC, CRTAC1, CD9, PRTFDC1, NCOR2, VPS13B, NET1, LGALS3, ITPR2, ATRNL1, C8orf88, DGKZ, TICAM2, ATXN7, ANXA5, CMTM3, DENND1A, SLC27A3, PRPSAP2, LSAMP, MLLT10, RILP, ADRB1, NRG3, RBM20, GRM1, PC, TRPC3, PFKFB4, CBX8, SORCS3, TBC1D30, EPB41L1, ADAMTS9, UNKL, NFKBIZ, CDH3, WWOX, PHYH, FARP2, OLFM1, LRRC3B, MRC2, SLC37A1, TET1, FAM135B, TCF7, ARHGAP42
Column: 401_2018_1821_MOESM22_ESM.xlsx-hMeDIP_IDH1_mutant-Supplemental_Table_12_hMeDIP-Seq_analysis_IDH1_mutant
Caption: Supplementary material 22 (XLSX 1043 kb)

Genes (659): ZBTB38, CRTAC1, CDH23, SNAI2, HRK, SQSTM1, LGALS3, PRTFDC1, KIF19, LRIG1, TMTC2, SUN2, RAPGEFL1, ARHGAP12, POLR1D, APBA2, ARID5B, MDGA2, LOXL1, TMEM132B, GLUD1, ACTC1, NIBAN1, LRRC3B, C12orf42, CATSPERZ, TAFA2, DPP10, GRIK2, SORL1, GALNT9, MVB12B, GDNF, GRAP2, LDLRAD4, FOXP1, NCOR2, LMO3, ECE2, PPM1M, TTLL2, FEZ1, TMEM243, NRP2, HSPA2, TJP2, SP5, AGGF1, YDJC, IGSF21, SPRING1, CARD10, PRKCH, NSUN6, STK24, CDHR2, DNAL4, GAS2L1, CORIN, NBEA, LYRM9, TUBA4B, FKBP5, ACAA2, MRAP2, MRC2, GRID1, HEBP2, PRKCQ, SPRN, SNX24, KLF9, WAC, NPC2, VCL, SGK1, SLC12A1, PALD1, SIM2, NPAS3, UNKL, KLF7, RCN1, TMOD1, ZMIZ1, XXYLT1, FAM13C, TRDMT1, NEUROD1, XPNPEP1, RAB34, CLYBL, DNMBP, ODAD2, ZIC5, EPAS1, TTLL5, BTRC, CSMD1, CACNB2, PTPRE, ENOX1, GOLGA7B, DNAH8, CUX2, TMEFF2, JCAD, EPS15, EYS, SHH, SORBS3, CYP11A1, USP2, RBM20, FGFR2, TRPC3, TUBB3, HPSE2, HSPA12A, SLC39A12, TMEM106A, NR2E1, VTI1B, WBP1L, CIMIP2C, ZNF521, SMARCD3, FKBP10, ZHX1, DIP2C, ALPK1, MYOF, OPTN, FRYL, KCNK4, HNRNPF, HS3ST1, PARVA, NET1, ARMC3, PRKG1, AS3MT, LIPT2, FSIP1, NTNG2, MRLN, MCF2L2, ITPR2, RALGAPA2, SLC35F2, HSD11B2, PC, CPNE8, RAB11FIP4, NTAN1, TMEM63C, TSC22D2, NFKB1, RAMP1, MELTF, ZCCHC24, DPYSL5, ZHX2, LCOR, FAS, CERKL, TET1, ECI1, CDC14B, FOCAD, PDXDC1, KMT5B, HSF4, KCNIP3, ACTA2, GRIN2C, IER2, FBXL16, FBH1, ST6GALNAC6, MIDEAS, ANXA5, HEXB, LRCH1, SORCS3, SATB2, FAM171A1, ZC3HAV1, AJUBA, ABLIM1, BDH1, GRIN1, KNDC1, RFX4, GATA3, ZBTB20, SLC39A11, CBLN3, TAF3, TIPIN, NDE1, NFKBIZ, DAPK1, RAI1, TNRC6B, HMX1, BMP7, DLGAP1, C8orf88, FRZB, SCRN1, TBC1D16, SIX1, GRM7, CPLX1, PXDN, AOPEP, SNORC, CAMKK2, CMIP, PTEN, CIMIP4, WWOX, TP53INP2, KAZALD1, IL17D, SMG6, PRPSAP2, ADARB2, KHNYN, MRPL2, PTCH1, FRA10AC1, ITGA4, MLLT10, FHL5, MEIS1, KCNMA1, RAB36, SYBU, CCDC184, CSNK1E, RXRA, IL17RB, HPCAL1, RBFOX2, COXFA4L2, PLXDC2, COL4A2, WNT3, RGS20, PAX6, SGCD, DUSP4, TCF7, SPATS1, NT5C2, PBX1, ALPL, ARHGAP21, ABI1, SLIT1, VASN, ZNRF3, DPYSL2, TRIL, WHRN, NOL3, SLC35G2, GRM1, MMP17, OLFM1, ADRB1, ZNF438, TACC2, NME4, PIEZO1, ARAP1, DSCAM, PIP4K2A, CAVIN1, MERTK, PTER, FBXW8, STARD13, PITPNC1, GPR158, AKR1E2, CFLAR, BAIAP2, TRAM2, CCDC122, GPRC5B, CDC123, DECR2, PDLIM2, GDI2, ATXN7, DCTD, USP54, CLCF1, IGFBP7, ATRNL1, PKM, CHD9, SH3RF3, TLE4, S100A10, ADD3, MPPED2, PRPF18, TRPS1, P3H4, ARIH1, CDH3, SORBS1, PCDH15, RILP, ST8SIA6, GNG7, N4BP2L1, LPP, PDE2A, SEPHS1, AUTS2, CACUL1, RARG, CDH13, NRXN3, CACNA1C, GLI2, HMGXB3, MKX, LMNA, NTRK2, MSX1, TEAD1, PFKFB4, ATP2B2, PFKFB3, CD300LG, SOWAHA, MYO3A, AFAP1, MCU, SHLD2, TSPAN8, MACROD1, ANKRD30A, PRPF39, GRIN2A, NFATC4, PRKD3, KCNE4, MPP7, CMTM3, CCDC6, RALGPS1, KBTBD11, GNAO1, PHYH, SFMBT2, MTPAP, ZMYND11, LRMDA, CORO7-PAM16, MYRIP, CSMD3, IL17RD, NFIX, KLF5, EBF1, SETD4, ACTG1, PRKCA, EPHB1, RPP38, MGST2, FAM86B2, ZEB1, LSAMP, UCP2, FRMD4A, CASP1, DENND1A, ZDHHC14, KLC4, SFRP2, EEF1AKMT1, KIAA1217, DGKZ, ELP3, ACOT2, ITPKB, PLXNC1, MAML3, PCDH9, ADRA1A, DNER, TPPP3, CBS, GHR, INPP5A, SSBP2, UPF2, BCL2, SLC7A11, NDNF, FBXL4, TENT5A, ZNF217, BTAF1, TSPAN15, SCART1, NALF1, SLC37A1, CDH18, JARID2, AIFM2, PLCXD3, SLC22A2, TICAM2, CACNB4, PGAP6, PLD4, PCNX2, NACC2, PTPRM, RBPMS2, H2BC5, KIF5B, CADM2, FRAT1, KCNS3, MEGF10, NR4A1, ANK3, KAT6B, TGFBR3L, OPCML, NBR1, ASTN2, TGFB2, ZNF664, CUBN, NEBL, DSCAML1, GFPT2, ANKRD53, NRG3, CARMIL1, KATNAL1, WNT5B, FAM86B1, CAMK1D, LZTS2, TRAF5, SPMIP5, EXTL3, RNLS, ZFPM1, MAML2, FAM107B, HMCES, AKAP1, PDE10A, SLITRK5, IFI16, TCF7L2, VPS13B, HDAC4, NCAM1, PHACTR1, PICK1, JMJD1C, GALNT13, NES, DOCK1, MAP3K8, ZFHX3, ZDHHC2, TGIF1, SHROOM1, NTN1, PLEKHA7, LHPP, ADRA1B, DNMT3A, YBX3, CTXN2, EIF2B5, CBR1, FAM234B, PCSK5, ADAMTS9, SLC16A9, SNCB, KCNJ8, ACBD4, ATL2, LTBP3, CNGA3, CCND3, MGAT4C, PIK3AP1, SCARA3, MEGF11, MRPL48, ZYX, GABRB2, SLC27A3, MMS19, TBC1D30, FGF12, APP, SVIL, DNM1, HOOK2, LHX3, ZNF608, KLF12, RABGAP1L, HIVEP1, POU2AF3, SGMS1, TBC1D12, LRRTM3, RUNX1, GPR137B, ARHGAP42, MMP14, MARVELD1, GSG1, CCDC3, NR2F6, UBXN4, BMAL1, HTRA1, FARP1, KPNA5, CHRNB1, TUBA4A, PIK3CA, LAYN, ACAP1, MAPK8, RUBCNL, ATE1, AGAP1, ASCC1, KAT2B, MMP15, PANX2, ANK1, SHTN1, BFSP1, RFX2, TSHZ1, SOX6, FBXO32, MYO16, EPC1, SPATA6L, ARHGEF17, EBF4, DOCK3, EHBP1L1, SESTD1, ZNF20, WWTR1, PRTG, UNC5B, ELOVL3, LHX2, SERPINB6, CTNNA3, YPEL4, TMEM50B, SKIDA1, EFNB2, RASGRP2, PPIL6, PDZD8, CBX8, SLC25A45, EFNA4-EFNA3, SPHKAP, SULF1, ARHGAP22, EPB41L1, CD9, CBLN1, B3GNT7, NIBAN2, DLG2, KLF16, JAG1, KLF3, ADCY8, ITGA8, FARP2, SLC23A2, ATXN1, NPLOC4, SIDT1, DISC1, RHOQ, GALR1, EBAG9, LGR5, GRIN2B, KCNAB3, LLGL2, DDN, RIC8B, RSU1, RBMS3, EFNA3, NLN, RTN4RL2, ZMAT4, HACE1, MSI2, CARD16, MAST4, DOC2B, ZIC2, RPH3AL, CORO7, MAP2, FAM135B, CELF2, MALRD1, BNIP3L, PLAAT3, RBFOX3, CXCL12, ALOX5, CTBP2, EZR, ZFP36L1, RBP1, CCSER2, NODAL, ASB13, NCOA6, SH3BP4, SHISA9, PARD3, AKAP13, GPR19, NRG2, PFKP, GABRR2, PHYHIPL, TMED7-TICAM2, IFNGR2, DLGAP3, SPEG
Column: 401_2018_1821_MOESM22_ESM.xlsx-hMeDIP_IDH1_mutant-Unnamed_1
Caption: Supplementary material 22 (XLSX 1043 kb)

Genes (1094): DYSF, CBLN2, APBB1, SBK2, MAL2, RAB31, SDC3, TSPAN8, LAMB1, COL28A1, AHRR, TSPAN33, SNTG2, SLC1A7, MAGED4B, RER1, HAUS5, RBM42, MYH14, PTPRN2, RIMBP3B, TRIM44, DGCR8, NPEPL1, RIMBP3C, ADRA1D, HTR2C, EPB41L3, NOD1, CDK4, FBL, ZNF579, ZDHHC20, NLRP7, USP29, EPS8L1, SLC6A16, CASP9, SPINK4, BAX, EIF2B5, UPP1, NFIX, ATP10A, TSPAN31, STEAP1B, RUVBL1, KCNQ1, BRAF, COX19, SIGLEC14, MTFR1L, SYT12, SIGLEC12, ZNF507, NLRP12, STON1-GTF2A1L, RBFOX1, PPIE, KIAA2013, RELN, FOXD2, ZNF324, ZNF497, TIAM2, MARK4, PPP5C, FOXO3B, CNGA3, GALNT17, HOXB9, CHIC2, KIF26B, MYL7, ARHGAP9, HDAC9, ZNF114, FAM9C, SLC2A5, CAPZB, DMKN, TRAPPC12, HUS1, ZNF362, ZNF540, FAM193B, FAM156B, SEMA3A, RAC1, RYR1, PDE1C, GABRQ, CASZ1, ZDHHC11, TBC1D25, ZNF536, PAX7, PTGFRN, DAGLB, KLK7, ZNF471, SH3BP1, NSUN5, AVIL, RNF216, ADCYAP1R1, ZNF444, PODXL, METTL1, PRX, THEMIS2, SLC2A1, NLRP4, IL3RA, CDIPT, FAM9B, OPN3, SHOX, CALN1, IGF2BP3, GTF2I, ADPRS, MAP4K1, SPTBN4, SHROOM2, ABLIM2, BEST3, ALDH4A1, CPM, SIGLECL1, UPRT, DACT3, MEGF8, CTDSP2, PLB1, RSPRY1, PLCH2, NUP42, SUMF2, ZNF615, CALM2, LILRB3, FAM156A, OLFML2A, ZNF599, METTL27, CYP4A11, CATSPERE, POLM, FPR2, TTC34, KLHL3, ESPN, PSMD2, LUZP1, RCN3, ZNF512B, DLGAP1, CROCC, TSNARE1, MTF1, MAGI2, SMARCA4, GARIN5A, ZNF70, IL17B, C1orf141, HSPBP1, ARHGAP44, KLK10, ARHGAP6, PADI1, STK31, TMEM184A, SDK1, FAM20C, LCN2, ZNF793, RGPD4, CHRM3, CUX1, PDGFRA, LILRB1, AGMO, LIM2, ZNF473, UPK3B, ANKRD30B, SHANK1, ZBTB17, CYC1, ZC3H12A, CCNJL, CEACAM18, IL20RB, TMEM176A, ZDHHC18, SLC27A5, EGLN2, ZNF324B, MRPL20, BCAS4, SCAF1, ZNF655, ZNF480, PKN1, STON1, XAB2, HOXA6, ZNF766, DCAF12L2, TMEM39B, SHKBP1, TYW1, AKT1S1, SLC35E2B, KMT5C, FOLR3, ARMCX4, CCM2, AP1S1, KLK2, SCFD2, ADAMTS20, JAK3, PPP2R3B, D2HGDH, PILRA, SMARCD3, ARL13A, ATP4A, ZNF707, PSPH, A3GALT2, DENND2A, CSPG4, ZNF420, BPIFB1, SMIM17, KIR3DL1, ECE1, NUDT10, KLK1, ACOT7, DEF6, OXSR1, CEP250, TIMM50, ZNF566, APBA2, TMEM86B, ACTB, AVL9, MUC17, KHDRBS2, PRKAR1B, GLIS1, ARHGEF25, CBLC, CFAP74, BARHL2, BRAT1, PTPRS, SOSTDC1, ENHO, TEAD2, INPP5A, NPTX2, ELN, ARHGEF10L, URGCP-MRPS24, ZNF611, AKAP17A, RAB43, CDH4, FOXJ3, ZNF354B, B4GALNT1, VSTM2A, DPF1, COQ8B, PDE4B, PRKCG, FGD1, SRRM3, LTBP2, VPS53, NTN5, TEX2, TBX20, RUNDC3B, TCHH, PITX1, NPC1L1, CCDC166, CPT1C, URGCP, SUPT5H, LHFPL3, ITFG1, DLGAP2, ZNF28, SYT6, ZNF273, CCT2, HDAC1, ESYT2, TNFRSF1B, SLC12A9, NINL, SOX11, GATA6, KCNK6, TRRAP, SHISA7, BCAN, CDCA7L, PTCD1, AHR, PNMA8B, NUP62, CA5B, MATK, ARID3A, KLK15, FHL1, E2F2, REV3L, LRCH2, CD33, SNAP91, COL9A2, DTX2, KLF14, LMAN1, RBAK-RBAKDN, ZNF783, LENG1, RPS6KA1, TBC1D17, WDR97, FZD1, GLI1, HOXA5, POM121C, ARF3, COX14, AP2A1, TDRD12, FBXL18, TECPR1, TKT, OS9, TSC22D4, TMCC2, UBE3C, PCDH7, PRDM16, DHX34, DOK6, CHST12, HPN, FBXO24, FOXO6, PKD1L1, FRS2, CRPPA, HOXD12, NTRK1, SYNGR4, ZNF350, PDE6A, SYAP1, MAOA, CACTIN, DYRK1B, SIGLEC7, C1orf167, SMOC1, ZNF385D, MAFB, MTA2, DNAAF5, ZBTB45, DNAAF3, TTLL9, PRDM15, KLK12, EDA, COL15A1, TRABD2B, GPI, GRIN2D, SIMC1, TNS3, ACHE, IGLON5, LIG1, DNAJC5G, CCER2, RPTOR, CHRNB3, COBL, DNAJC5, STAMBP, ZNF317, CHN2, SRRM5, CCSER1, DNAJC6, KIR3DL2, FCGBP, SMIM12, TBC1D22A, GARIN5B, TRPM4, CDK14, PDE4DIP, EGFR, SMS, RPS3, CACNG7, MBD6, VCX2, RAPGEF5, DSPP, RBM8A, IRX5, BMP8A, TMEM143, PRR12, EPHA10, PAGE1, TSFM, FCGRT, FSTL4, BRSK1, SPSB1, ACSL1, ZNF155, EIF3B, MAP3K6, GRID2IP, WTIP, CPXM1, CYP2A7, MYADM, MORN1, USP27X, PTPRR, RASA4B, POLD2, MICALL2, ISOC2, SLITRK4, ABHD11, SYMPK, KCTD7, IQSEC1, ANKHD1-EIF4EBP3, PHLDB3, TBXAS1, AIFM1, MIB2, AGRN, TWIST1, TFE3, TMEM234, ATP6V0B, MEPCE, ZSWIM5, DNAH1, MAMSTR, HOXB7, KLK5, GUSB, ZC3H4, RNF14, DDC, CYS1, KLK9, RPS9, SLC12A5, ZSCAN18, ZNF628, NUP85, DLG3, RINL, CAMKK2, PLCD3, SH2D6, CHI3L1, MAN1C1, CYTH3, ACTN1, GGN, AK2, CT47A9, COMT, CAPNS1, ARHGEF6, PILRB, CNOT3, LAIR1, SZT2, MUC3A, KIF17, ALKAL1, TRIM58, MRGPRX3, COL26A1, GPR39, GRIN3A, SLC45A2, KLHL6, ZNF331, NR0B1, THAP8, PDXK, DOCK6, AMPD2, IL4I1, LMTK3, CMIP, ZNF304, KAZN, OAS3, HS2ST1, CLIP2, KIF21B, ZYX, BUD23, GRAMD4, LRRC4B, NPAS1, ATP2A2, CNPY1, PIP4K2C, SLC30A3, UBE2M, GPAA1, B3GNT7, ABCA7, COQ5, PRKCZ, TBCD, ZNF583, CNOT2, UBQLN4, ZNF746, LILRB2, ACSS2, ZNF865, COPZ2, ALK, SCN8A, IGSF21, CRACDL, MCM7, TRPC6, ZSWIM9, NAPA, IQCE, FAM120B, METTL21A, KDM4B, SPDYE6, SCUBE1, VCX3A, MSI2, POR, NBPF6, HTRA3, MYRFL, IRGQ, ELOVL6, SH3BP4, CHLSN, BMP8B, PCNT, ALDH16A1, MSH6, WDR45, LMBR1, MAGED1, RCC1L, PLXNA2, SKAP2, GNA12, TNNT1, ZNF548, BCAM, ARHGEF1, MYO1F, MIPOL1, FIP1L1, LRFN1, RNGTT, PLEKHA6, KMT2B, CFAP276, LEMD1, KIF5A, GSAP, TPRX2, ZNF160, MYO18A, ISY1-RAB43, PHF13, MYOM3, GRB10, INHBE, ATP5MF-PTCD1, NHS, KLK11, AGAP2, BEST4, TRPM1, RAB3IP, PPP2R1A, CAMTA1, ADAP1, CARD8, LRRC7, INTS1, CGB1, KLHL21, SYT10, IGSF3, CTTNBP2NL, HNRNPL, SIGLEC10, FZD7, KDM4A, AKAIN1, RIMBP3, FHIT, ZNF135, COX6B2, NCMAP, FBXO17, SUCO, CCN4, PPP6R1, HECW1, DDX20, SLC9A1, SNX8, TRIM73, CAMK1D, ZNF616, RDH13, CFAP107, SAMD4B, EMB, ZMIZ2, HOXA4, LAT2, GRIK5, SH2D3A, HOXB6, EMP2, KLK4, ELFN1, FOXO4, SAMD10, TCFL5, TULP4, HPDL, GSTM2, NUS1, PITX2, ARMC6, EEF1AKMT3, AUTS2, ZNF683, TNRC18, SLC7A10, ZNF415, THRA, ARHGAP35, HIF3A, ABCC1, RHPN2, NCAPG2, SOX17, TTYH1, HOXB3, U2AF2, SIGLEC5, TRHDE, OGFOD3, SUCLG2, ASB1, CBLN1, MAP1S, ADM5, ETFB, PPP1R37, GYPC, AFF4, POLR1C, ZNF578, TMBIM4, EDN2, ZNF428, ARHGAP39, ANKHD1, UBE2L3, MAD1L1, POLD1, ZNF329, KCNG1, SNRNP70, TTC28, ZNF577, PLOD1, ATP2B3, FKBP9, SARS2, PIK3C2B, PRKCB, DGKB, PLA2G5, TERT, PRCD, PRAF2, DENND1C, TAF4, B9D1, RBCK1, MRTFB, PMS2, GP6, ZNF71, DVL1, ZDHHC11B, SLC7A9, CATSPERG, HOXA9, FAM187A, EMC1, MBOAT7, CLDN14, MECOM, HS6ST2, NEFL, TBCB, ASPDH, ZNF837, ZNF649, MDM2, ADCY1, DNAJB6, DPP10, SRGAP2B, ZFP30, TYW1B, ZNF525, IKBKG, CLIP3, LILRA6, RACGAP1, PPP1R12C, ARMC9, OSBPL5, KLK3, FAM50B, HS3ST4, LRFN2, SDC1, RBMXL3, SPACA6, INKA2, TRAPPC6A, ROR1, SLC17A7, KLK6, ZNF772, CDCA8, SMAD3, AKT2, ABR, LIMK1, CAPN12, ACSL3, MEIS3, USP9X, NXPH1, BMPER, HDAC6, TPST1, AGAP3, SPHK2, YWHAG, ZNF274, PIK3CD, ITPKC, IRF2BP1, RTL8B, COX6B1, COL23A1, UBE4B, GTF2IRD1, AMZ1, CARMIL2, HOXA3, LZTR1, SLC29A4, EIF4G3, SULT2B1, PI3, FSCN1, SHOX2, COL16A1, CYGB, DACT2, PROM2, TMEM150B, ABCA13, F8A3, FOXK1, MAP3K15, ELF4, GYG2, HOXD10, CYP27B1, ASMTL, PRKD2, DIAPH2, MYL10, PLEKHG4, ZNF684, NFIA, SH3KBP1, FBN2, LILRB5, EMP3, CARD11, ZNF432, ZNF529, NCDN, ACTN4, TRIM29, ARHGAP33, SND1, SPINT2, CCND1, NAALADL2, CREB5, ZNF383, ZNF552, ABCB1, ZNF528, ANXA2, B3GALT6, TSN, DOCK5, RASD1, TBC1D9, IKZF1, NDC1, DCBLD2, LRP3, EPHB2, SRRT, TRIM45, PREX1, NSDHL, ZIC1, GIMAP5, SERTAD1, RXRA, VCX, NFKBID, PPARD, DCTN2, MYH7B, FLT3, TMEM196, ZNF585A, CDH17, ONECUT3, POU2F2, ERICH1, ANKRD11, NUMBL, A1BG, BLVRA, TET3, SPATS2L, CGB2, DNM2, PRKG2, RUVBL2, ISL1, BASP1, ZNF175, ZNF181, KNCN, TPBG, RNASE10, VASP, GLUD2, DEDD2, VOPP1, NOVA2, FGF13, PAK4, SLC2A7, DKKL1, CLEC17A, ANKRD44, TRPM8, THSD7B, DOK7, PCDH12, DTX3, KDM6A, ZNF569, OPA3, RNF220, DLL3, XRCC1, DNAAF19, PRKAG2, DNAI2, PACS1, LIN37, ZNF347, POLE, ST3GAL3, VSIG10L, SGTA, RTL8C, CLDND2, SKI, CAMK2B, FXYD7, NACAD, LYPD5, SYN2, NETO1, SEC61G, CTU1, CCDC106, NFIC, SPMIP4, DUSP22, TUSC3, ZNF586, MAPK4, FRMD4B, CPA1, RANBP17, GDAP1L1, ECH1, MINDY4, HAS1, L1CAM, PRMT1, METTL25, ZIC3, OGDH, AHDC1, EVL, ADGRB2, GREB1L, KASH5, FANCI, TGFB1, HIPK2, CHID1, KDELR1, GSTM1, PRB2, ARPC1B, ZNF83, KLK14, LDLRAP1, OTOP1, BCL11A, CDC42BPB, TRIO, DHX15, NOC2L, FIZ1, RADIL, RPS6KA3, PLA2G2C, RASIP1, ZNF787, SNIP1, EEPD1, VSTM2B, BCOR, GGCT, SUN1, CCDC9, FADS2, KANTR, ZP3, HUWE1, DPP6, HIPK4, PLVAP, FADS1, ATP9B, HIP1, ATP1A1, SIGLEC6, PARP12, GALNT16, EPN1, TMEM91, NR1H2, YEATS4, MATN1, RTN1, HSD17B14, SH2B2, PRAMEF13, KCND3, PORCN, AP5Z1, HOXA10, CCDC71L, SPDYE3, MYO1G, PDGFA, OSBPL3, NUDCD3, SIGLEC8, ZSCAN1, ASL, GYS1, TTYH3, SMOC2, WDR18, HIVEP3, HSPG2, STX1A, PTOV1, ZNF614, ERI3, POMZP3, FEZF1, AXL, FOXA3, SIPA1L3, SCARF2, FUT2, CAVIN1, PRPF31, HOXA11, ATP6V0A4, VKORC1L1, EYA2, WDR62, NECTIN2, AIFM3, ATP1A3, AQP1, SNX10, GLRA1, FPR1, C1QTNF2, PANK4, SETD1A, POMGNT1, RASAL3, KCNAB2, AMELX, SACK1E, CD37, HFM1, UPK1A, GNG12, LRRC4, NKX2-4, GET4, LNX1, ZBTB35, TXNRD2, ENPP4, TMEM178B, GTF2IRD2, ACTR3B, SLC35E3, LANCL2, RSPO1, ZNF382, CNTN4, CTNNBIP1
Column: 401_2018_1821_MOESM22_ESM.xlsx-hMeDIP_IDH1_wild_type-Supplemental_Table_12_hMeDIP-Seq_analysis_IDH1_wild_type
Caption: Supplementary material 22 (XLSX 1043 kb)

Genes (1081): AHRR, SLC17A7, ANKRD30B, FCGRT, SGTA, SPDYE3, B3GALT6, OAS3, FIZ1, ABCC1, NDC1, CASZ1, TEAD2, RPS6KA3, NR0B1, SACK1E, SLC27A5, KCNG1, RBAK-RBAKDN, SUCO, HDAC9, NKX2-4, ABCB1, METTL21A, NPAS1, AZIN2, HOXB6, OSBPL5, ZNF382, DAGLB, FADS1, OTOP1, POLD1, VCX2, HFM1, SEMA3A, CARMIL2, NHS, ZNF783, SNRNP70, RNF14, CBLC, METTL1, SLC2A5, CHRM3, PRDM15, CRACDL, PSMD2, ZNF577, POMZP3, ABHD11, CACTIN, TTYH3, URGCP, DENND1C, LRP3, LAIR1, LILRB2, MAOA, FBXO17, DTX2, DNM2, EYA2, NAALADL2, MAP4K1, ZC3H12A, IRGQ, STON1-GTF2A1L, FGD1, SRRT, C1QTNF2, TRHDE, LRRC4, MAGED1, COX19, ZNF444, TRABD2B, PPP2R3B, HNRNPL, CGB1, HS2ST1, ARHGAP44, ZNF324, ZNF746, ZNF160, RSPRY1, COL15A1, NACAD, NFIX, TBC1D22A, NBPF6, TIMM50, PRKCZ, VOPP1, DVL1, JAK3, BEST4, MAPK4, BCAN, MAD1L1, HECW1, VKORC1L1, MYL10, CHIC2, RBMXL3, MATK, MECOM, CLDND2, PILRA, ZNF83, TMEM234, PANK4, SUPT5H, DLGAP1, RAPGEF5, HS6ST2, MTFR1L, GGCT, RNGTT, PODXL, DNAAF3, KIR3DL1, CREB5, CAMK1D, SYT6, KLHL6, NINL, HPDL, NLRP12, SIGLEC6, ETFB, FEZF1, UBE3C, PTOV1, SNIP1, ZYX, RAB31, PIK3CD, MAN1C1, OS9, PPP1R37, AXL, ZNF615, SYNGR4, CGB2, MAL2, PLCD3, TSC22D4, KLK7, ELF4, SOX17, KNCN, FOLR3, LRFN2, TPST1, HUWE1, RASIP1, SOX11, KDELR1, MEPCE, SLC7A10, PHF13, PTPRR, SMOC1, CCDC9, TBCB, ITFG1, KIF5A, DNAJC6, ELN, ERICH1, ZSWIM9, NXPH1, SLC7A9, FAM156B, HOXB9, ZBTB17, ADCY1, ARHGEF10L, DLG3, TMEM150B, ZNF649, ZNF362, CDH4, ELOVL6, SPDYE16, POR, ZNF707, ZNF566, FAM193B, LRRC4B, GRIN2D, MUC3A, LUZP1, AMPD2, SPTBN4, SMS, ZNF274, MAP3K15, CAPZB, ASMTL, ZNF385D, CAPN12, SKI, FZD1, CFAP107, KIF21B, NAPA, U2AF2, TPBG, EEF1AKMT3, ARHGAP35, HIP1, DOCK6, HS3ST4, PRAF2, SYT10, CAPNS1, KLK10, MRGPRX3, EMP2, BARHL2, NFKBID, ACOT7, PPP6R1, TFE3, CFAP74, TERT, GSAP, FUT2, PPP2R1A, PRKD2, ZNF317, LZTR1, PLB1, DKKL1, TSPAN8, KIAA2013, NPTX2, COQ5, ATP2B3, PAK4, YEATS4, ZNF837, TRRAP, ZNF329, OLFML2A, CAMKK2, CNOT2, ZNF552, ZNF569, CHRNB3, POLD2, SCN8A, POLM, RUVBL1, LANCL2, ACTN4, MRTFB, LRRC7, EVL, ZNF529, MYL7, TBC1D17, TNRC18, PLA2G5, IGSF3, ELFN1, ACTB, PITX1, RTL8B, NCMAP, SHROOM2, DSPP, SPINK4, TMEM91, TECPR1, HOXB7, KIF17, TDRD12, CCDC166, MEIS3, PDGFRA, C1orf167, TRIM73, A3GALT2, TRPM4, GPR39, USP9X, ANKRD44, KLK3, TPRX2, NLRP7, SLC29A4, TBXAS1, OGFOD3, LRFN1, INTS1, FHIT, XAB2, VPS53, SUN1, PKD1L1, GYG2, LIG1, NFIC, CYGB, CALM2, CYC1, SYT12, SUCLG2, FGF13, SIGLEC8, NCAPG2, A1BG, LIM2, EIF4G3, LILRB3, CCM2, COL23A1, IL17B, DIAPH2, ACHE, CLDN14, B3GNT7, CCNJL, CDIPT, ZP3, RASA4B, ERI3, ANKHD1-EIF4EBP3, SIGLEC7, GRID2IP, PLA2G2C, SH3KBP1, CCSER1, AHR, UPK3B, UBQLN4, PLCH2, RNF216, FRS2, GLUD2, IGSF21, TEX2, SRRM3, EDN2, FADS2, COPZ2, TSN, PROM2, COBL, ARL13A, ARHGEF6, SMIM12, COMT, SMARCD3, EPHB2, SLC12A9, AIFM3, MAMSTR, FBXO24, CDH17, TCHH, DNAAF5, GNA12, STK31, ACSS2, PTPRS, SPACA6, PIP4K2C, PMS2, ENHO, ABCA13, SARS2, CHID1, LMAN1, ZNF415, EPS8L1, ZDHHC20, NOVA2, TMEM184A, ZNF480, ZNF473, BRAF, PRMT1, TMEM39B, AQP1, CNOT3, CAVIN1, PPP1R12C, LILRA6, ADGRB2, DACT2, THSD7B, RHPN2, TRAPPC12, GALNT17, CNGA3, HOXA6, PDE1C, GRB10, CPA1, RPTOR, NSUN5, ALDH16A1, EMP3, PLOD1, KLK11, SYAP1, GLIS1, E2F2, AKAP17A, SCUBE1, POU2F2, TUSC3, MIPOL1, ROR1, RTL8C, TNFRSF1B, TRIO, BCOR, PTGFRN, ARMC6, WTIP, CACNG7, ECE1, RPS6KA1, HOXB3, DDX20, B4GALNT1, KDM4A, NSDHL, ZNF304, SDK1, SAMD10, KLHL3, PIK3C2B, EIF2B5, ARHGEF1, NUMBL, RDH13, ATP4A, LHFPL3, AMELX, PARP12, MAGED4B, SCFD2, FAM120B, OXSR1, GREB1L, MARCHF9, EMB, DOCK5, ESYT2, PNMA8B, MYRFL, SLC9A1, AGMO, TET3, ALDH4A1, TMEM178B, AVL9, ZNF175, ABR, ATP1A1, ALKAL1, ASB1, MCM7, SMAD3, TXNRD2, HSD17B14, ATP9B, CHLSN, SDC1, PAX7, SDC3, GYS1, SPSB1, SIGLECL1, CDCA7L, SNX8, STX1A, PCNT, RPS3, NFIA, CARD8, ZNF616, NUP85, RNF220, RXRA, BCAM, B9D1, KCND3, FBL, KLK12, HAS1, ERFL, DNAJC5G, SNX10, NOC2L, FAM9B, ZDHHC11B, CASP9, KLK4, HIVEP3, PLVAP, FANCI, PRB2, ZIC1, GIMAP5, HAUS5, SCARF2, DNAH1, HDAC1, IL20RB, ESPN, TKT, BMP8A, ASPDH, YWHAG, ECH1, HDAC6, SPINT2, ISL1, HOXA9, ENPP4, SRGAP2B, PDE4DIP, EDA, ZNF347, UPP1, HOXA11, EMC1, CCT2, COL26A1, AVIL, RASAL3, KDM6A, SLC2A7, PPARD, RADIL, ARMCX4, CPXM1, KAZN, TMEM196, ZDHHC18, RAB43, ONECUT3, PDXK, ANKHD1, ZNF614, PSPH, CYP4A11, KLK5, DTX3, RBM42, GRAMD4, ACTR3B, SEC61G, CDCA8, CLEC17A, SPHK2, SIPA1L3, ZNF155, ZNF420, LRCH2, RSPO1, COL28A1, APBA2, GNG12, ZSCAN18, DNAAF19, FZD7, PRKAG2, ZNF536, CCN4, ZNF273, ISOC2, GATA6, DCTN2, ZNF331, ZBTB45, FAM50B, CT47A9, TRAPPC6A, MTA2, PRKCG, AHDC1, NECTIN2, LEMD1, IQCE, ANXA2, DHX34, MYADM, CYS1, HOXD12, PRDM16, CDC42BPB, ZNF683, CYP2A7, POLE, MAFB, NUDT10, ADPRS, GALNT16, ZC3H4, ATP1A3, ZNF70, DYRK1B, ZNF525, BMP8B, RBCK1, LDLRAP1, ZNF471, SPMIP4, STEAP1B, DUSP22, BCL11A, GUSB, PILRB, CCDC71L, KHDRBS2, GRIN3A, CATSPERG, FSTL4, CEP250, CSPG4, ZNF28, HIF3A, C1orf141, KCNAB2, FIP1L1, ACTN1, SMIM17, FLT3, ARHGEF25, CCER2, KLK6, LAMB1, ZNF135, GARIN5B, ADAP1, GPAA1, SPDYE12, TBX20, TTYH1, WDR97, FRMD4B, SULT2B1, KIR3DL2, PPIE, CEACAM18, NUS1, FOXK1, LIN37, CCND1, ADAMTS20, FHL1, ZFP30, TRPC6, GET4, CLIP3, MEGF8, HSPBP1, NUP62, ZBTB35, GPI, PRCD, FBN2, ZNF114, AGAP3, FOXJ3, MUC17, IGF2BP3, MYO1F, CTTNBP2NL, TRPM8, TNS3, IL3RA, SEPTIN14, GARIN5A, AKT2, ANKRD11, SETD1A, USP29, NR1H2, PAGE1, HTR2C, SND1, RUVBL2, AKT1S1, LNX1, GSTM2, RINL, KANTR, DPP10, LMTK3, KLK15, SYMPK, HOXD10, TTC28, RTN1, SHISA7, TSFM, KLK2, TRPM1, KDM4B, UBE2M, BRAT1, CNPY1, KCNK6, CMIP, PRX, WDR62, FXYD7, TAF4, SUMF2, BPIFB1, SOSTDC1, FKBP9, MYH7B, NPC1L1, RANBP17, CD33, CFAP276, RER1, TGFB1, CYTH3, ABCA7, MORN1, ZSCAN1, SKAP2, HOXA5, CRPPA, TSPAN31, PHLDB3, AGAP2, LMBR1, GTF2IRD2, FOXO3B, MSH6, KCTD7, CYP27B1, ZNF865, VCX3A, NETO1, GTF2IRD1, BEST3, NTRK1, ZNF181, CA5B, KMT5C, TBCD, WDR45, ZNF350, KASH5, SMOC2, SHOX, MYO1G, EIF3B, CPT1C, CATSPERE, ZNF583, IL4I1, ARHGAP39, EGFR, ZNF599, AGRN, PADI1, SIGLEC12, SZT2, SPATS2L, DCAF12L2, SYN2, ZNF628, MICALL2, DACT3, FPR1, MAGI2, DPP6, METTL27, TTC34, WDR18, PDE4B, FOXO6, NLRP4, SH2D6, METTL25, IKZF1, SIMC1, CHST12, COX14, BRSK1, COL16A1, FOXO4, MAP1S, OSBPL3, PACS1, MDM2, INPP5A, CTU1, IRX5, FAM187A, RNASE10, CROCC, NTN5, SLC2A1, PDE6A, UPK1A, ZNF548, TMEM176A, TNNT1, PORCN, EGLN2, PPP5C, DCBLD2, MYO18A, ADCYAP1R1, SHOX2, DMKN, ASL, HOXA10, PTCD1, ZNF578, NOD1, ZNF497, STON1, POLR1C, RCN3, CDK14, TRIM29, HOXA4, RACGAP1, MINDY4, SHANK1, THAP8, AP2A1, DNAI2, UBE2L3, ZNF71, HSPG2, MAP3K6, MIB2, GGN, ABLIM2, RIMBP3C, KLHL21, SNTG2, BLVRA, ACSL3, IQSEC1, SNAP91, FOXA3, MYH14, MYOM3, THRA, SLC12A5, COX6B2, MATN1, ZNF772, TMEM143, ZSWIM5, ADM5, SAMD4B, ZNF586, GRIK5, REV3L, CAMTA1, MRPL20, TIAM2, SMARCA4, SLC1A7, CDK4, FOXD2, PRPF31, AUTS2, LILRB1, ARHGAP9, ST3GAL3, EEPD1, PCDH7, SHKBP1, TBC1D25, ZMIZ2, KLK1, COQ8B, THEMIS2, GLRA1, AKAIN1, URGCP-MRPS24, TMBIM4, HIPK4, DDC, PLXNA2, TMEM86B, MBD6, ZNF611, TCFL5, ZNF432, ARPC1B, LTBP2, ZNF428, ZIC3, KIF26B, TSPAN33, DLGAP2, SLC35E3, TRIM44, SEPTIN5, ARMC9, TYW1, BUD23, D2HGDH, RELN, SH2D3A, SH2B2, BMPER, SBK2, AK2, CPM, AMZ1, INKA2, VSIG10L, MARK4, EPB41L3, PKN1, TSNARE1, TMCC2, PCDH12, DOK6, CLIP2, MARS1, PRKAR1B, SIGLEC10, EPN1, CAMK2B, OPA3, LCN2, SRRM5, ZNF540, DYSF, GDAP1L1, DNAJB6, ATP5MF-PTCD1, RUNDC3B, VSTM2B, ZNF383, PLEKHG4, RYR1, HUS1, ALK, UBE4B, COX6B1, TULP4, POMGNT1, FAM9C, KLK14, ZNF507, ZNF354B, COL9A2, SLC30A3, SIGLEC5, IRF2BP1, RGPD4, ZNF787, SLITRK4, DEDD2, STAMBP, DPF1, BCAS4, SH3BP4, GP6, ADRA1D, TTLL9, ZNF766, NUP42, ARHGAP33, APBB1, L1CAM, CBLN2, SCAF1, CARD11, RAC1, LILRB5, AIFM1, KCNQ1, MBOAT7, RBFOX1, LAT2, LIMK1, FSCN1, BASP1, HOXA3, PRR12, DLL3, ZNF793, CHI3L1, ZNF324B, NUDCD3, OGDH, ARID3A, SH3BP1, ZNF528, ISY1-RAB43, AP5Z1, GYPC, ZNF655, SERTAD1, PRKCB, ITPKC, IGLON5, ATP6V0A4, MSI2, DOK7, AP1S1, RPS9, AFF4, PLEKHA6, CTNNBIP1, MTF1, PTPRN2, BAX, DGCR8, ARF3, NCDN, HTRA3, SLC45A2, DHX15, HIPK2, UPRT, PREX1, PDGFA, PRKG2, ATP6V0B, ZNF579, ZNF684, DEF6, SIGLEC14, FAM20C, GLI1, TRIM58, ACSL1, PI3, DENND2A, FPR2, CBLN1, ATP10A, CUX1, XRCC1, TRIM45, VSTM2A, OPN3, ARHGAP6, CNTN4, CD37, KMT2B, ZNF585A, FBXL18, TBC1D9, KLK9, DNAJC5, GSTM1, VASP, HPN, TWIST1, ZNF512B, LENG1, ATP2A2, VCX, RAB3IP, ZDHHC11, RASD1, LYPD5, CCDC106, EPHA10, CTDSP2, DGKB, PITX2, INHBE, CALN1
Column: 401_2018_1821_MOESM22_ESM.xlsx-hMeDIP_IDH1_wild_type-Unnamed_1
Caption: Supplementary material 22 (XLSX 1043 kb)

Genes (50): FAM221A, FMOD, AQP5, PAMR1, B3GNT5, CA3, EPHX2, BIRC3, SPON2, FKBP5, CABCOCO1, JHY, RBP1, LGALS8, FZD6, G0S2, CBR1, ARMC3, CNMD, NMNAT3, RAB36, F3, RARRES2, FABP5, ITGBL1, CHI3L1, MTARC2, SLC39A12, SEL1L3, SLC25A20, RARRES1, SLC35G2, CHST6, PDPN, TTC12, CRYGD, DYNLT5, CHRDL2, MMP9, LGALS3, CTHRC1, FLNC, ACSS3, TRIP4, TOM1L1, CCNA1, SEMA3E, OCIAD2, GJB2, LDHA
Column: 401_2018_1821_MOESM16_ESM.xlsx-5hmC_contribution_G-CIMP_mC-Supplemental_Table_8_5hmC_contribution_to_overall_methylation_mC_for_G-CIMP_signature_genes
Caption: Supplementary material 16 (XLSX 125 kb)

Genes (83): NFKBIZ, KLF3, TRAF5, DLGAP3, NALF1, MRPL48, IGFBP7, SFRP2, WNT3, RFLNA, PANX2, KCNIP3, PRTG, LGR5, EBF1, PLXDC2, SPON1, TPPP3, TMEM50B, RILP, KIF5B, KAT6B, ADRA1A, RBP1, PPIL6, FARP2, ACAP1, NTRK2, SULF1, ANXA5, BFSP1, KBTBD11, SLC27A3, KAT2B, BNIP3L, EBF4, EPHB1, PKM, MRC2, RAPGEFL1, SLC12A1, TRIL, PARVA, SERPINB6, ACOT2, ARAP1, UPF2, NRG2, DCTD, AKAP1, TMEM243, RAB34, NEBL, S100A10, FBXW8, PLAAT3, CMTM3, DNAL4, DNAH8, NR2F6, TET1, PRPSAP2, KCNK4, SOX6, CACUL1, PAX6, GABRR2, AIFM2, CADM2, EBAG9, PTPRM, ALOX5, TGIF1, SSBP2, ADD3, CSMD3, ZEB1, COXFA4L2, ZFPM1, CDH13, EPC1, HSPA12A, MAP3K8
Column: 401_2018_1821_MOESM1_ESM.xlsx-Sheet2-List_of_overlap_genes_b_w_Hamza_initial_analysis_hMeDIP_targets_unique_to_either_IDH1_mt_or_wt_and_top_1_genes_unique_to_IDH1_mt_or_wt
Caption: Supplementary material 1 (XLSX 38 kb)

Genes (92): CCN4, CDCA7L, PIK3CD, CTTNBP2NL, DCTN2, AQP1, MAOA, HPDL, MINDY4, FHL1, ESYT2, UBE2L3, SYAP1, CSPG4, HDAC9, ATP10A, CBLC, DIAPH2, GSAP, RACGAP1, PODXL, NPTX2, BLVRA, SULT2B1, ZNF536, SIMC1, ISY1-RAB43, SDC1, WTIP, DCBLD2, SCUBE1, ALDH4A1, HPN, ITFG1, TCFL5, TRPM8, TMEM39B, RAB43, SYT6, PADI1, FCGBP, PDE1C, DNAJB6, CLDN14, KAZN, NUP62, IL4I1, PLA2G5, PANK4, ZNF329, HOXB3, RAPGEF5, ELOVL6, SHANK1, FRMD4B, LDLRAP1, ARHGAP6, PTGFRN, HIVEP3, SLC2A1, SNX8, IRGQ, LTBP2, CCNJL, RSPRY1, FSTL4, GTF2I, MRTFB, COBL, AVL9, NPEPL1, KCNAB2, SPATS2L, EPHA10, COL9A2, PPIE, DHX15, SLC1A7, BCL11A, WDR18, MEIS3, ROR1, SIPA1L3, SLC30A3, SUCLG2, HIF3A, TTYH1, IKBKG, MYADM, HUS1, CLEC17A, CCND1
Column: 401_2018_1821_MOESM1_ESM.xlsx-Sheet2-Unnamed_3
Caption: Supplementary material 1 (XLSX 38 kb)

Paper: PMC5978937 (part 1 of 2)
